Paper: PMC10526407
Source: Rummagene, which extracts columns of genes from supplementary tables. Genes are given as human symbols even where the study used another organism, and not in the table's order.

Column: biomimetics-08-00395.nxml--No; biomimetics-08-00395.nxml--Function
Caption: **Table 7**  Comparison of the Wilcoxon rank sum test results in CEC2017 functionsF1F2F3F4F5F6F7F8F9F10F11F12F13F14F15F16F17F18F19F20
Genes (11): ATP5PF, F10, F11, F12, F2, F3, F5, F7, F8, F9, MAMLD1
